Paper: PMC4064310
Source: Rummagene, which extracts columns of genes from supplementary tables. Genes are given as human symbols even where the study used another organism, and not in the table's order.

Column: gm463-S1.DOCX-0-Gene_symbol
Caption: the canonical space. A more detailed description about CVA is included in Additional file **1**  Additional file 1Methods and Tables S1 and S2. Description of canonical variates analysis. Table S1: Details of the genes used for validation. Table S2: Reasoning behind choosing ROC-AUC analysis  Click here for file
Genes (40): GCLC, IL18R1, ENDOD1, TMEM176B, MS4A4A, HORMAD1, PRDM1, RIOK3, PCYT1B, IL33R, CYP1B1, MS4A7, CA2, PBX1, PIP5K1B, CADM2, ARHGEF12, BTN3A2, SLC7A5, MAP1LC3B, FMN1, PSME4, ODC1, RNF11, UBE2H, ABCC4, GPR34, WARS1, CD300E, TMEM176A, RAD23A, FCGR1A, PIP4K2A, MMD, RNASE2, KAT2B, IGF2BP2, AIDA, THEM5, BMP6

Column: gm463-S1.DOCX-1-Gene_symbol
Genes (40): IFI44, CYP4F3, IFI44L, AQP9, IRF2, EIF2AK2, SERPING1, IFIT1, PTGS2, GPR15, CCL4, TNFAIP6, EPSTI1, IL2RB, RAVER2, IFI6, IFIT3, FCGR3A, GZMB, MX1, APOBEC3A, S100P, MGAM, RGS1, TNF, SERPINB10, IFITM1, GPAM, PF4, SIGLEC1, IFIT2, ELOVL7, RFC1, DHRS9, IRF7, MICA, IFI35, RSAD2, MME, CNTNAP3

Column: gm463.nxml--Rheumatoid_arthritis
Caption: such gene panels to show the most important genes in differentiating respondersfrom non-responders (Table **3**)  List of genes of gene panels with cross-validation accuracy over 80%Gene nameIFI44PF4RAVER2IFIT1IFIT3APOBEC3AELOVL7MICAOR2A9PIFI44LMMECCL4RGS1IRF7EPSTI1MX1DHRS9RFC1SERPING1IFI6IFI35IFITM1GZMB
Genes (23): IL18R1, UBE2H, CYP1B1, MAP1LC3B, GCLC, PCYT1B, ODC1, RNF11, ENDOD1, CA2, RIOK3, CADM2, CD300E, PBX1, IL33R, WARS1, ARHGEF12, MMD, AIDA, FMN1, BMP6, KAT2B, BTN3A2

Column: gm463.nxml--Unnamed_3
Genes (22): EPSTI1, IFI44L, MX1, DHRS9, IRF7, IFI44, RAVER2, IFI6, IFIT1, RFC1, IFIT3, GZMB, SERPING1, CCL4, ELOVL7, IFI35, IFITM1, RGS1, PF4, APOBEC3A, MME, MICA
